Paper: PMC3395614
Gene lists read by software from the paper's tables and supplementary files (Rummagene). Names were converted to human gene symbols, whatever the organism studied; row order is not kept.

Column: pgen.1002821.s015.pdf-0-OR
Caption: by human-macaque and chimp-macaque orthologs, with mouse-rat orthologs being the most divergent (Figure S2A, **Table S2**)  Comparison of OR orthologs. For each pair of orthologs, the Jukes-Cantor distance (38), Grantham distance (37) of open reading frame (ORF) and 22 amino acids from Man et al. (2004) [17] (22AA), ω (dN/dS) and correlation values (R and p) for tuning curve responses are listed.(PDF)  Click here for additional data file
Genes (18): OR10G3, OR10G7, OR10J5, OR11A1, OR1A1, OR1C1, OR2A25, OR2B11, OR2J2, OR2J3, OR2W1, OR51E1, OR51L1, OR56A4, OR5K1, OR5P3, OR8D1, OR8K3
